Paper: PMC7617242
Gene lists read by software from the paper's tables and supplementary files (Rummagene). Names were converted to human gene symbols, whatever the organism studied; row order is not kept.

Column: can-24-1703_supplementary_figures_1-20_suppsf1-20.pdf-133-TAGLN_Epithelial
Genes (14): MIA SOD2 CD74 CHI3L2 LDHA COXFA4L2 B2M HILPDA PGK1 TSC22D4 VIM VEGFA FAM162A GAPDH

Column: can-24-1703_supplementary_figures_1-20_suppsf1-20.pdf-135-Unnamed_0
Genes (13): EEF1A1 ITM2C GSTP1 STMN1 ECRG4 LAPTM4A SLC25A6 EEF1G ANXA2 RPL21 PTTG1 HMGB1 RACK1

Column: can-24-1703_supplementary_figures_1-20_suppsf1-20.pdf-136-ELF3
Genes (76): BCL6 EGR2 DDIT3 NR4A1 TSC22D1 EGR1 NR1D2 TSHZ2 GPBP1 BCL11A KDM2A ZBTB10 TGIF1 LTF ATF3 REL EGR3 XBP1 FOS ZNF354A JUN CEBPD ZBTB11 HIF1A ZNF581 TCF7 CEBPA FOXO3 NFATC1 NR4A3 NFIB KLF2 KLF10 BHLHE40 ZBTB8B ZNF428 ERF DLX5 POU2AF1 SIX3 SNAI2 HES1 NPAS2 JUND HMGN3 MESP1 IRX4 TWIST1 CEBPB FOSB ELF5 IRF1 PLSCR1 ETV3 ERG MYB OSR2 MYC TOPORS EGR4 POU3F3 ZBTB35 TWIST2 SKIL MAFG KLF9 MAFF ATF5 ZNF750 ATF4 IRX3 KLF6 TLX1 NR4A2 JUNB KLF4

Column: can-24-1703_supplementary_figures_1-20_suppsf1-20.pdf-137-MESP2
Genes (75): HMGN3 IRX3 OSR2 SNAI2 GPBP1 DLX5 POU2AF1 ATF3 CEBPD SKIL ELF3 HES1 BCL11A JUND KLF6 ZBTB11 REL ZBTB10 FOXO3 DDIT3 TFCP2L1 ATF4 MYC SIX3 NR4A3 TWIST2 ZBTB35 ZNF581 ERG BHLHE40 JUNB KLF9 KDM2A EGR2 BCL6 ATF5 FOSB CEBPB NR4A1 EGR3 CEBPA TCF7 IRF1 KLF4 ZNF354A XBP1 TGIF1 EGR1 FOS POU3F3 NFIB IRX4 ZNF428 ZNF750 KLF2 PBX1 TWIST1 TLX1 KLF10 EGR4 NR1D2 HIF1A TOPORS MAFF TSC22D1 MAFG NPAS2 ETV3 ERF NR4A2 ZBTB8B ZNF296 CSRNP1 NFATC1 JUN

Column: can-24-1703_supplementary_tables_1-5_suppst1-5.xlsx-Supplementary_Table_1-Gene
Genes (254): H4C14 CFAP20 COX6C CALM2 EIF5 NFKBIA JUN H2AC11 CKB CDC20 OASL H3-3B PTMA GGCT CENPVL3 SMC1A MIF HSPB1 DEK PSIP1 IFIT3 CENPN H2BC12 IFI27L2 H2AC25 CENPB UBE2T IFITM5 ASPM CENPV KIF4A H2BC17 KLF10 MT-CO1 UBE2C CENPK H3-7 CENPT IFI44L MKI67 H2AC12 H2BC21 SMC3 FEN1 EIF1 MT-ND5 MT-ND4L IFI27 ISG15 TRA2B NUCKS1 H2BC18 MCM3 ARL6IP1 MT2A H4C3 GTSE1 TUBA1B CENPH TUBB WARS1 CENPS ZFP36 CDCA8 DUSP1 H2AC20 HSPA1B H2AC17 H4C5 AZIN1 HMGB1 H2AC19 IFIH1 DNAJA1 PTTG1 SMC1B H3-4 H4C7 MT-ND4 IFI16 RAD21 H3C11 H2AC6 IFIT1B CENPA ANP32E RRM2 IFI6 SRSF3 H4C8 HMGB3 CDCA5 BIRC5 CENPW DNAJB9 UBB MT-ATP8 H4C16 H4C6 H2AC18 TK1 MT-CYB HMGN2 H3C8 TPX2 H2BC13 IFITM3 EGR1 H2BC3 IFIT2 HSPA1A BTG2 SCCPDH SMC2 H3C2 COX7B MAT2A CENPVL1 SRSF2 NDUFS6 H1-1 DNAJA4 CDK2AP2 CENPP H2BC26 TXN H2AC16 H1-5 NUF2 IFIT5 CENPI SMC6 IFI30 XBP1 MT-ND6 H4C9 HSPA8 IFIT1 ATP1A1 H3C12 ARF6 HMGN1 TYMS ATF3 H3C4 H3C6 HMGB2 H2AC21 MT-ND1 FOS H1-4 H3C10 H2AC4 ZFAND2A SFPQ CCNB1 IFI35 CENPVL2 CENPQ MT-ND2 IFNL1 CENPO H4C2 IFI27L1 HSPA6 TFDP1 JUNB H3C7 H3C13 H3C3 ATF4 H4C12 TEX30 H2AC14 ZWINT H2AC7 FOSB H2AC1 H3C14 CENPU CCL5 IFITM2 SMC5 SUB1 CDKN3 IFI44 H1-2 MT-ND3 HSPA5 HSPE1 H2BC9 CCNA2 H1-6 H2BC11 PCNA CENPL DYNLL1 OBP2B HSP90AA1 CCNB2 HIF1A H1-3 TOP2A H4C11 CENPX H2AZ1 TMSB10 CENPC H2BC5 CENPE MT-ATP6 NUSAP1 PBK H2AC13 H2BC14 IER2 MT-CO3 HSP90AB1 CENPM H4C15 HNRNPA0 MT-CO2 BAG3 IFITM1 MZT1 H3C1 H2AC8 RANBP1 H2BC1 H2AC15 SMC4 MAD2L1 HSPH1 STMN1 CENPF DDX5 DUT PPP1R15A H4C4 IFITM10 H4C1 H3C15 PRC1 OAS1 H2AZ2 PCLAF UBC EIF4A2 CPAP H4C13 HMMR TMEM106C PLK1 H2BC15

Column: can-24-1703_supplementary_tables_1-5_suppst1-5.xlsx-Supplementary_Table_5-Epithelial
Genes (49): S100A14 FDCSP LY6K MALL AQP3 KRT8 SMIM22 KLK6 GJC3 S100A11 GIPC1 AZGP1 KRT19 CALML5 NECTIN4 COXFA4L3 MB CCL28 BAALC GYPC CLDN3 NAPRT S100P LGALS3 TMPRSS3 PDXK MUC5B KCNN4 MUC1 LMTK3 MESP1 FAM3D CAPN1 CSTB CDC42EP1 KRT81 CTSB ISLR SERPINA3 NOXO1 SCGB3A1 WFDC2 S100A16 SLPI PLAAT3 TACSTD2 KLK8 KRT7 CRABP2

Column: can-24-1703_supplementary_tables_1-5_suppst1-5.xlsx-Supplementary_Table_5-Mesenchymal
Genes (49): FHL2 CDC42EP3 FTL ACTA2 AQP1 CD99 VIT RPL18 CIRBP KCNG1 MYL9 SNAI2 ITM2C PDLIM7 CD44 CST3 EMP3 GLUL FAHD2B CSRP2 ACTG1 HACD1 PNMA8A NFATC1 HIGD2A NBL1 ELAVL2 RPS11 TAGLN TPM4 ECRG4 VIM CEBPA SCG5 TSEN34 GSN SH3BGR TPM2 PRSS3 GPC6 DNAL4 CCDC3 SDC2 ARMC9 MYLK NOP53 GAS6 MTHFD2 FBXO32

Column: can-24-1703_supplementary_tables_1-5_suppst1-5.xlsx-Supplementary_Table_5-IER
Genes (48): UBC TOB2 ID4 BTG2 IER3 MYC PMAIP1 SERTAD1 JUNB RHOB FOSB KLF2 FOS DNAJB1 IRF2BP2 IER2 ZFAND5 EGR1 BRD2 DUSP2 JUND SQSTM1 FNIP1 HES1 GADD45B ING1 KDM6B PPP1R15A HERPUD1 NR4A1 KLF10 KLF4 MIDN ZFP36 ATF3 DUSP1 NFKBIA CCNL1 FAM53C JUN CHMP1B NFKBIZ ZFP36L1 NR4A2 MCL1 ZFP36L2 TOB1 CCN1
